Source: Rummagene, which extracts columns of genes from supplementary tables. Genes are given as human symbols even where the study used another organism, and not in the table's order.

Genes (9): F5 F8 F10 F7 F11 F2 F3 ATP5PF F9
Column: 234_2018_Article_2056.nxml--Case
Caption: The iuMR imaging summaries of 11 fetuses with schizencephaly are shown in Table **2**  Imaging summaries of 11 fetuses with schizencephalyF1F2F3F4F5F6F7F8F9F10F11

Paper: PMC6096842
